Source: Rummagene, which extracts columns of genes from supplementary tables. Genes are given as human symbols even where the study used another organism, and not in the table's order.

Genes (6): PNPLA3, GCKR, HSD17B13, LEPR, MBOAT7, TM6SF2
Column: jpm-11-00619.nxml--Gene
Caption: four corners of the world. Interestingly, compared to the other genetic risks for FLD (**Table 1**)  Genetic Variants Associated with FLDPNPLA3TM6SF2GCKRMBOAT7LEPRHSD17B13

Paper: PMC8304981
